Paper: PMC7890887
Gene lists read by software from the paper's tables and supplementary files (Rummagene). Names were converted to human gene symbols, whatever the organism studied; row order is not kept.

Column: 13148_2021_1022_MOESM2_ESM.xlsx-Hoja1-Unnamed_2
Caption: post-translational modifications. This yielded 34 miRNAs that were present on both lists (Additional file **2**)  Additional file 2. Supplementary Table 2. Summary of miRNAS overexpressed in CD, whose target genes encode and proteins associated with epigenetic and post-translational modifications
Genes (64): UBE2S, UBE2H, COMT, SETD3, MGMT, KMT2A, CTLA4, KMT2C, TRMT1, SUV39H2, NSD1, SIAH1, SETD1A, UBE2J2, TRMT13, UBE2L3, METTL16, DIMT1, MECP2, SETD2, UBE2Q1, NSUN2, ALDH2, UBQLN4, METTL3, PRMT5, UBE2J1, RNMT, SETD1B, TRMT10C, UBE2A, DNASE1, MTR, TKT, UBE2D1, DNMT3A, FCGR2A, UBE2K, UBE2Z, CA12, KMT2D, GANAB, TYMS, SETD7, UBE2C, UBE2R2, METTL15, UBE2E1, PCMT1, UBE2W, PDK3, FCGR2B, CARM1, PTPN22, CA13, ASH1L, UBE2D3, KMT2E, DNMT3B, PRMT1, EZH2, SP1, UBE2D2, MOGS
